Paper: PMC6052852
Gene lists read by software from the paper's tables and supplementary files (Rummagene). Names were converted to human gene symbols, whatever the organism studied; row order is not kept.

Column: peerj-06-5214-s003.xlsx-mRNAs-AccID
Caption: responding expression patterns. Genes in profiles 0, 1, 12, and 23 were summarized in **File S1**  Genes in profiles 0, 1, 12, and 23  Click here for additional data file
Genes (427): ARHGAP17 EMB MAP7D2 TMEM119 SKA1 PTGIR TRIP13 DSP KDELR3 H2AC21 ELF4 TNC ESCO2 IPCEF1 ERFE ART3 SACS PRDM6 ITGA10 ERCC2 ZFP92 P3H3 H2AC11 SLC6A17 KIT RTKN2 MAGED4B H2AC8 JAG1 PANK1 BMP2 NHSL2 KIF23 SLC9C1 HIC1 TRIM59 ARFGAP1 KRT19 H3C1 SH3BP1 HSP90B1 KLF8 KIF15 ST7 FSCN1 ASIC1 PIEZO2 H4C9 IKBIP BBOF1 HSPG2 H3C12 BAMBI SHANK1 NRXN2 KIF18B TMOD1 RGS7 MYO1B S1PR5 GRHL1 H4C4 H4C11 H2AC17 ESPL1 PENK RASGRP2 GRIK2 KLHL3 SLCO4C1 TPST2 KRR1 RCAN2 CCDC81 POLR3G NLN GPR173 KIF20B HRCT1 RRAS2 LMNA H4C8 FAM131B HMBS H3C10 SPATA31F1 SMTN KLHL30 SNRPA ADAMTS7 CYP26B1 CCNF CNNM2 FURIN DCBLD2 MYBL2 PEG10 H2AC14 DIPK1A NDC80 XK MYH9 LZTS1 ST6GAL2 ASF1B CD248 SACK1D SPOCD1 MYOZ1 GLIPR1 PTMA NCAPG CORIN NID2 H2BC18 P3H1 PLAT TRIM7 EFS RNF152 P4HA1 HEY1 FAM156B RASA4B H1-4 COL7A1 JAM2 GPLD1 TRAK1 EZH2 TTLL7 INA DUSP8 OSBPL7 SLFN13 GALNT5 IQSEC1 PSRC1 GBX2 COL12A1 COL3A1 SIX2 CERCAM NPAS4 SCIN SEC13 KRT7 PRKAA2 FMN2 SOX13 AGT SPARCL1 AP1S2 ANKH GAPDH MCTP2 PAFAH1B3 SLC17A9 RPGRIP1L HSPA5 P4HA2 PAICS ITGA5 NAP1L5 OAT GINS2 PGD TRPC3 RPL22L1 KDELR2 ADAMTS19 H4C5 ACOT12 MKI67 UACA UBE2C EMILIN2 NAV1 NCAPH SRSF2 DRAP1 SMC4 MMP19 ZWILCH SCN5A CENPK COL6A1 ARHGEF25 GAS2L3 PLCD1 SNCAIP TMEM214 MAGED1 CALCRL SGO1 ITGA4 CENPI PFKFB4 DOK5 CLIC3 SOX6 OTULINL ANLN PYGM SMS H3C13 STAB2 CST2 PLAU TTC3 CACNA2D1 DYNC1I1 SLC35F1 ODF2 CAVIN3 HOPX ATP8B1 LRRC59 LAMA5 CYP27C1 GPR63 CKB PLK4 COL5A3 PGGHG ATOSB HUNK TUBB3 B4GALNT1 FANCD2 GINS4 NEK7 POC1A H4C3 RGS16 GJC1 IER5L SCN8A NT5DC2 ELL3 H4C1 SELENOW LGALSL NEIL3 ZDHHC14 AURKB NUCB2 FKBP14 CLSPN BCAM H4C2 NTNG1 H2BC15 TNNI3K TIAM1 SUSD5 ACTG1 CCDC158 PTN COL22A1 PRAG1 ADGRG1 CENPU CCNE2 CPE H3C8 ODC1 H4C6 PPP1R14C MAP3K1 ZBTB18 MOB3B KLF17 RRM2 DENND2C PDE8B H4C13 TMPO NDEL1 LIMD1 MYOM3 SERPINH1 LOXL3 CLDN2 OLFML1 STK32B PYCR1 E2F8 PPM1L H3C4 CDK15 PDGFRL ABCC9 CDKN2B IGFBP6 FKBP11 PLAGL1 DPYSL3 MYOCD ZNF469 EPHA5 GJB3 PTPRJ MRGPRF INPP5A RAB3B CNNM1 CYS1 KIFC1 SSR3 RBM24 LOXL2 EML1 H2AX H3C2 KRTAP4-11 P4HB NHERF2 NUF2 GALNT16 MFAP3L CKAP4 RHOBTB1 H2BC14 RNF180 UHRF1 NOTCH3 H2BC9 VCAN S100A10 POLQ AMELX MPP3 PPFIA2 BMP1 ITGA8 KNL1 SLC16A12 CXCL11 L1CAM FBXO5 ADAMTS14 SDC2 H1-5 GCNT4 CDCA7 CIP2A POP1 CHPF SPON2 SGO2 CDR2L ADAM29 MYOZ2 NCAPG2 KIF18A ZWINT UGDH CERKL HPRT1 ISG15 ADAMTSL5 FRY ZNF732 RAD54L INAFM1 NIPAL1 USP6NL RCN3 CENPE MCM5 SERPINI1 SYTL2 ARHGAP28 SEC23A RRBP1 SHCBP1 UBE2T SBSN RAMP1 TRPC4 EEF1B2 SLC39A13 CAMK4 ALS2CL ADAP1 SH3RF1 SLC22A13 ARSI MYBL1 H2BC5 SSC5D CAPN12 ACTR2 NACAD H4C12 CADM4 FHL3 SCGB3A2 PFKP TPX2 KIF11 TICRR RAB11FIP1 NHERF1 TICAM2 SCHIP1 C1QTNF2 ASB18 TMC4 COL8A1 GPER1 H2BC13 IL7R DOCK10 TMEM35A PALM2AKAP2 PGM3 CREB3L1 MELK HNRNPA1 TLL1 PI4K2B PALLD MUC1 LMNB1 SCD5

Column: peerj-06-5214-s004.xlsx-D3_vs_D0-AccID
Caption: The differentially expressed genes at D3, D7, and D14  Click here for additional data file
Genes (1128): APOLD1 ANKRD33B PSD3 OSR2 HTR1B IGFBP3 PLEKHG3 RGMB KCNH1 GALM TCEAL4 CPM ANKFN1 ROPN1L HAPLN3 LRATD1 PTGIR STAT4 FCRLB SYT11 IFI30 ACTG2 CFAP69 GRIN2A FADS2 C1orf198 MUC1 TMEM178B ADH1B DDR1 MFAP5 XIRP1 PHEX MICAL2 IGH ASB2 FAM107B KIF14 HSPA2 CD276 RFTN2 EYA1 HCN2 FILIP1 TP53I11 C2CD2 SNCAIP HELB LFNG BMP2 DEPTOR ADAMTS19 MYO7B SPTB TOX MOB3B HS3ST3B1 MYC FDPS INSIG1 EBF4 SYNPO SLITRK1 IFI44L TDRD7 DPY19L2 LDB3 PRKCA GREM2 CTH NCR3LG1 CNR1 EYA4 TAP1 TAPBP GCA COL4A1 TFPI2 TOP2A HERC6 TGFBI PHLDA1 LDB2 ARHGAP26 CYYR1 PPP1R17 CRYAB TUBB2A NHLRC3 IARS1 SLC29A1 VLDLR CCDC148 TSPAN2 SLITRK4 AKAP6 STMN1 MPP7 PLSCR1 HLA-F IRAG1 HAS2 TLDC2 HABP4 RASGEF1B C11orf87 TM4SF20 HMGA1 ITPRID1 PCLAF KCNK2 CDKN3 SLC7A14 PSAT1 AP1S3 IL33R TCEA1 ID3 CCNB2 CXCL5 SERPINE2 MEGF6 DHRS3 SPC24 TC2N IGF2 AVPI1 LDHD ABRA KRT34 FBXO6 SLMAP SECTM1 MEF2C KANK1 FMO3 OVCH1 IL17D SLC6A9 DDIT3 PRAG1 SLC2A12 HSD17B14 FMNL2 CYP3A5 GRK3 PTGES IL12RB2 HSPB7 P2RY6 SYNDIG1 OLFM4 ZC3H12A FOXO1 KIF20A HACD1 CNN1 ATL1 CFB DEPP1 ADM RASSF3 PDK3 IL17RE PREX1 COLEC12 AK4 SEPTIN5 DSG2 SLC4A8 ABI3BP RNF144B LAMA2 TRNP1 FOXD1 MAB21L1 BTG1 FGF13 MITF SORT1 CCNB1 AARS1 RIPK4 MYL9 MYADM GDNF NR1D2 RRAGD FAM47E-STBD1 GDF6 DLGAP5 IRF2BPL NTRK2 PRELP LOC728392 BAIAP2L2 ARHGAP10 APOE RGS19 RERG GAS1 TGFB3 TFAP2B EDIL3 OAS3 VAV3 CEBPG SLC4A5 NETO2 CSTA JAKMIP2 ITGA5 FAM43A SHFL PRR11 EOGT SCGB3A2 IRF1 RCAN3 DNAJB4 TNFRSF10A TIPE3 KCNMB1 NDRG1 CNNM2 CADM1 TBC1D8 BIRC3 PIP4K2C ABCC3 TIMP3 NEXN DSP SULF1 AKR1C1 FLNB KCNG1 UAP1L1 TMEM71 DSTN EPPK1 DLC1 RBM20 HGF MINAR1 HHAT SLC29A2 SLC12A8 BST2 BCAT1 ITGA1 MYOM1 CENPA MPP4 SLC1A3 GUCY1A2 IFI35 NIBAN1 PBK MRAP2 HEY2 FOXF1 NFASC FGF5 TIGD2 RUNX1T1 CDCA3 PDE1C RHD LUZP2 NEK10 CELSR1 CIT CERS6 SLC7A2 PLAT PLA2G4C PLA2G15 DDX43 TK1 ENOX1 CAPN9 RIGI TAC1 TRIM47 STEAP4 CTHRC1 COL12A1 PAPPA2 CSRP2 MCTP1 PARM1 FNDC1 IL7R TRIM67 EBF2 TBC1D1 COL11A1 DACT3 GPRC5A FBXL22 MASP1 CD93 MAP2 ADCY4 FRY ISG15 MEST SHMT2 SLC7A5 OR51E2 ENDOD1 SEL1L3 LYPD6B MERTK MSMO1 IL16 FDXR PDGFD ARNT2 ADRB2 ANKRD28 LRRC32 PDCD1LG2 CENPM APOB SCARA3 CXCL10 NR4A2 CDKN2B EIF4EBP1 LONRF1 LEPR PTGDR ABCA3 IGFN1 ALPK2 FCRLA PODXL ZNF793 TLE2 OXTR LIMS2 QPRT HCK CACNA1H IGF2BP1 GRIA1 CHSY3 RNF44 TAGLN TMEM215 SLC1A5 KCTD12 ROBO3 IQGAP3 TES NMT2 ST3GAL5 RND3 HTR2A NRG1 GDF5 FABP3 ZBTB16 LGI3 MTHFD2 STK38L DAB2IP BDKRB2 ASNS TCN2 SCN2A ALDH1B1 CORIN SULT1B1 SERPINI1 NPTX1 EXOSC6 MKNK2 PLXNA2 TNFAIP3 CPZ ACAN ENPEP EPSTI1 RDH5 C1QTNF1 PLXND1 CTTNBP2 VWA5A SHISA2 CXCL12 NFIA KIF2C PLXDC2 TRMT9B ACTC1 SP110 ACBD7 PHGDH STMN3 TEF YARS1 PPP1R13B FRMPD4 TXNRD1 PICALM ZNF521 SESN3 TUBE1 NREP DIO2 BDKRB1 CENPF IRF7 FABP4 TNFSF8 OSBPL5 CDHR3 NCAPD2 GPX7 LGI4 PLEKHN1 RHBDL2 GFRA1 SHISAL1 MFAP3L AURKA UBL4B ZFP36 KIAA0040 SNX9 SGK1 PLEKHA7 ENAH AJUBA EID3 DMPK EPHA4 MYORG PIMREG NES SYPL2 HELZ2 SYT16 HS6ST1 MGAM NEFL IL32 TRPV2 CXCL8 ABCA6 SOD3 ADRA1D HAS3 NPY2R ZNF860 SH2D4A IFI44 CAPS CYP26B1 CLDN11 IFIT2 RGS7BP ACVRL1 DYSF LPIN3 PLCL1 PTPDC1 CCR7 BATF ARHGDIB LIF MAMLD1 SLC40A1 SUSD5 CHST6 C3 PRR5L EFHD1 SMAD3 B3GNT2 LYVE1 NTM RGS16 CDC25C SAMD12 NDN LURAP1L EGR1 EBF3 MMP2 SAV1 FAM107A CBLB FBLN5 NHERF1 NCKAP5 ANGPTL4 ADAMTS4 PTGES3L TNXB GNB4 SNAP91 DIXDC1 GBP3 CALCRL ADRA2A ST6GALNAC5 STBD1 HEY1 TROAP BLID RGS9 NT5DC3 DDX60 SOX8 SEMA3E CRIP2 MMP11 PARP12 SCML1 ULBP2 INKA2 PPP1R3B HAPLN1 SOCS2 MFAP4 UNC5B SLC25A23 AMACR MFGE8 HMCN1 CHST11 RELB OR51E1 GMPR KCNJ15 SOD2 GRPR ARHGAP35 IFITM2 HES4 SPRY4 WARS1 ALDOC IFITM3 STAC3 STAC IFIH1 NR1D1 MID1 CCDC107 ZNF704 CLIC3 DOCK3 ADAMTS6 TNS4 ABL1 AGT CCDC190 GPT2 HDAC9 FKBP5 EPHB1 CLEC3B C3orf70 PITPNC1 PARP10 FNBP1L SLC25A4 NRP2 MYO1D RASD2 MYLK CDC50B FSTL3 ZNF823 PARP14 GP1BB APOD INS-IGF2 SEMA3A CDHR1 RASGRP2 KLHL3 FKBP1B IGF2BP3 SERPINB2 CMPK2 SFRP4 UGCG RTL9 CXCL6 PSD4 SRXN1 IGSF10 SYBU RFX8 CPA4 LYPD6 ITGA10 CMKLR1 SNTG2 G0S2 JPH2 AFAP1 AKAP5 ADAMTS15 MLLT11 SLC20A2 CRISPLD2 SCG2 ZNF395 ADAMTSL1 FOXS1 SLC3A2 SNTB1 ANKDD1B LRRC15 MGP SERTAD4 GLP2R PTGER3 POPDC2 C15orf61 H2AJ OASL CYGB COMTD1 GDPD1 CHAC1 SLC7A11 B3GALT1 CD22 CDC20 HSPB6 RANBP3L LAMA5 KCND3 LAPTM5 DPF3 CSF1 CD4 CYP7B1 ZSCAN31 GSTT2B MUC5AC PXK MLKL BDNF DHRS7B HLA-DMA COL8A1 RAB15 LINGO1 RAB11FIP1 DMKN RENBP SLC35E2B PELI2 ADAM23 SAPCD2 LMCD1 ARHGEF2 SPARCL1 GBP1 ZNF836 PTPRU LXN TRIM21 GFAP DPT PRKCE DUSP1 PLK2 PRSS35 NEK2 SH3BGRL2 LCP1 ANKRD29 DLX2 EPGN C5orf46 TNIP3 FRZB ZCCHC2 GCLM MLC1 CSTB OSBPL10 CSPG4 ENPP1 CCDC85A BHMT NFKBIA BUB1 LRRC49 ERMN FAM167A PGGHG NFATC4 CLDN1 FHL2 ANKRD55 ECM2 ARHGAP6 SMN1 ZFP92 TDRD1 RTP4 CDS1 NT5C1B RAPGEF5 CIMAP1B C11orf96 PPARG IFI27 TSPAN15 CCL28 PSPH NLRP10 EDN1 LGMN HDIP1 PLK1 LRRN3 TNIK BACH2 ATP10A HMMR LRP1B TMTC1 PCDH7 ZSWIM4 SLC44A2 RASL12 PTGDS SLC15A3 ADARB1 HMGN2 NEFM COBLL1 EDA2R ITGA7 PRXL2A LIN7A LANCL3 XAF1 ADAMTS7 FRMD6 MILR1 NPAS2 ADD3 RHOD IRS1 CNTN1 PAK3 TRPC6 BASP1 CX3CL1 ANKS1B NUDT6 PAX9 GPM6B LEP A2M SLC35F5 MT1X SPRY2 CAMKK1 CCND3 NGF APOL1 CYP19A1 PLEKHA5 SESN2 CCN5 COL4A5 ANGPTL6 PTCHD4 SIPA1L2 GALNT6 STYK1 TNFSF9 PLD1 KCNQ4 KSR1 VCL MTHFD1L NXPH3 VEGFA RASSF2 GLDN IFI6 USP18 DBI RUBCNL SMURF2 STARD8 AHRR RGS20 ASPN CEMIP RGS4 HSPB1 ICAM1 TUBB6 RIMS1 WFDC1 CASZ1 LGALS9 ACTA2 NUDT10 HOPX STAB2 TM4SF1 OAS1 CD83 TRABD2A AGTR1 PANX2 IFIT3 ADGRF5 PHKA1 RNF152 TCP11L2 PGM2L1 PCDH9 DCHS2 IGFBPL1 TNFSF15 UNC5D GRAMD2B F2RL2 PDGFRL MYH11 RSAD2 PCOLCE2 ESM1 CLMP THSD7B PLXDC1 CRISPLD1 LSM11 ASPNAT MN1 GUCY1A1 GJA9 FBXO43 PLCB4 CXCL1 NCAM1 TINAGL1 SAMD9L PPP1R13L CYBB MCAM EHD1 IRF6 OMD THSD1 SFRP1 PPP1R14A BIRC5 KRTAP1-5 EVI2A SEMA6D BHLHE41 UBALD2 ATP1A2 ANO4 TP53INP2 TMT1A IL12A PDE4D GPC4 FRMD5 ADM2 TPD52L1 GABRE THEMIS2 TNS1 COL3A1 DDIT4 IL18R1 AFF2 UNC5C CBS DIO3 PRUNE2 PDGFRA HIP1R CHN1 TFPI DTX3L TSLP SHC4 DHCR7 ALPL CCDC102B TLR2 CLMN SLC22A15 RHOU L3MBTL3 GJA4 PCK2 PCDH10 GABRB1 MX2 TRIB3 CXCL3 PANK1 BCL6 SEL1L2 KCNK6 PRKAA2 LRRC2 MAD2L1 B3GNT5 ANKRD34A ABCA9 TSC22D3 SAMD9 CRIP1 IL11 FBLIM1 GNG11 AXL PALLD RASSF7 HIP1 BBOX1 AHNAK2 GGT5 COL14A1 MOCOS ITGAV SGCD SORBS1 SCD TUBA1A DIAPH2 B4GALNT1 LTBP1 ANKRD1 CCND2 PPP1R9A PTK2B SCN9A PCSK7 PLPP1 GPR63 SYNM DHX58 C8orf34 PDLIM3 FZD5 DNASE1L1 KCTD16 ARL4C PLXNB1 TIMP4 IRF9 TDO2 C1QTNF9B ADRA1B ANO1 ISM1 TET1 PLXNC1 KCNS3 COX7A1 PLAC9 PER2 SEMA3D GALNT15 SLCO3A1 ARHGAP11A PER1 MT1M MX1 PTER TRAF1 SLC16A12 ELN RALGPS2 PDE7B IFIT5 APOL2 KIT AXIN2 ETV1 MYCT1 IFITM1 OLFML3 DDX60L CHST2 PER3 ATP2A3 CDKL2 CFH EIF2AK2 CEACAM19 MATN3 FAIM2 FAM110B NDNF PCSK9 ADAM12 ITGA3 P4HA3 POPDC3 TRIM36 OSR1 SYT7 ITIH3 GRB14 KCNJ2 IKZF2 ABCA8 UNC13A KLHL30 RSL24D1 COLGALT2 HSPB3 CD82 SLC38A11 PCDH1 ACAT2 TBX3 SH2B3 PTGR1 SLC16A6 KRT7 PARP9 BICC1 CCL2 NRK SERPING1 SLC24A3 MMP16 TSPAN13 FILIP1L NRXN3 FGF2 CSRNP3 SQLE GALNT18 CTNND2 C1QTNF5 H4C1 RCSD1 SAMHD1 PKDCC GDF15 CDC42EP2 GYG2 MYOZ2 DEPDC1 ASPM XPOT MGARP ALDH1A3 CYP1B1 ZNF600 ACSS3 TYMP PAMR1 PTTG1 PTGS2 KIF26B TENT5B SLC25A21 GREM1 CYTIP AFAP1L1 SMIM43 TPM2 RIN1 RPP25 CYSTM1 HMOX1 AOC3 MT2A TIPE1 TNFAIP6 FGD4 DTNA LYPD1 CAMK1G PRCD TMEM132B HSD17B7 ANKRD35 SYN2 TRIM16 TMEM100 PSG5 INPP4B OAS2 HMGCS1 NQO1 FST PCGF5 ANKRD6 COL15A1 PIM1 PLA2R1 TMEM144 HSD17B6 IFIT1 MME DCLK1 LY6K LIFR SULF2 IDI1 CACNA2D3 PXYLP1 HCN3 BBC3 DES GEM STARD4 ROR1

Column: peerj-06-5214-s004.xlsx-D7_vs_D0-AccID
Caption: The differentially expressed genes at D3, D7, and D14  Click here for additional data file
Genes (1436): IFI44 RNF152 CFB CTNND2 GNG11 SP110 GJA4 B4GALNT1 GLDN CPZ VSIG10L FGFR3 TXNIP BEX1 CCDC158 DEPTOR LDB2 ISG15 MTHFD2 PDE11A MX2 PYGM S1PR3 IGH PRICKLE2 KIT SLC3A2 ARHGEF19 PSD3 COL7A1 KPNA2 PCDH9 MUC19 STMN3 GALNT10 RIN1 PRR11 NDN TRPC6 SLC16A6 ACTA2 NUDT6 MLC1 OLFML1 BBOX1 DGKI IFITM3 RBM44 MFAP5 LCP1 STAC3 SAV1 CYP26B1 AHNAK2 IL27RA GRPEL2 EDA2R RCAN3 FOXO1 ADRA1B PAPPA2 ZNF860 PARP14 SORD SGCD SPRY4 GREM2 SLC25A5 CHST11 AEBP1 GUCY1B1 DENND2A CUBN PBK MMP11 AGRN PGGHG HTR2A CENPF ENOX1 RERG SOX6 RCSD1 RBM20 ADRA1D TLDC2 TAPBP PECAM1 FMN2 NGEF GPRC5B KITLG MAP3K6 TAS2R1 CFAP43 HES4 HSPB1 GTSE1 GUCY1A2 PPP1R17 MFAP3L FMNL2 EOGT AKAP13 CPXM2 ENTPD7 ZSWIM4 DBI FAM107B AARS1 EHD1 TENT5B STEAP4 HRCT1 SOD3 HIP1R ARSI MYADM FOSB THRB RAMP1 CRABP2 IGSF10 PPP1R13L NTNG1 TNC C6 FBXO6 LY6E ZNF793 CCNB1 ADAMTS19 STXBP4 DNAJB4 ACBD7 CIP2A RGS9 ATP6V0E2 H4C6 ISM1 DPT ITIH3 CCDC190 PARP12 TRANK1 PARP10 GOT1 ITGA1 EDNRB RRAS GK5 L1CAM CNNM1 KCTD16 SLC15A2 ANTXR1 ADAMTSL5 TRABD2A AMACR STOX1 SEPTIN8 FABP3 SEMA3A IGF2BP3 TDRD7 UCN2 ATP10A DLX2 SIPA1L2 FAM110B ABCA9 NRP2 SLC17A7 H2AZ2 B3GALT1 CIT ARHGDIB MAMLD1 CD276 SLC7A5 POPDC2 ADAMTS12 PLD1 TLR2 TK1 ANKRD6 RIPK3 TRIM36 FADS2 THBS3 SNTB1 RORA NETO2 DLX1 DES KIAA0040 LGALSL CYS1 ACTC1 MT1M PTGDR TRAF1 CCL2 AFF2 A2M ACSS3 B3GNT2 CAPN3 NDNF FBLIM1 SCGB3A2 NRBP2 RGS16 CST2 CCDC110 HAS2 PLEKHN1 ADGRG4 MAP3K7CL OMD HS3ST3B1 ANGPT4 CEBPG HSPB3 EFHD1 APOL1 SCARA3 TUBB2A DEPP1 EPHB6 ASNS TNNI3K CKB RRAD COQ2 IQCK TIPE3 MAD2L1 PGM2L1 VWA5A YARS1 PER3 H3C1 BMF SQLE LOXL2 RTKN2 ZSCAN31 VTN COL27A1 ITGA5 PALLD IRS2 SHISA2 L3MBTL3 PTPRQ SLC2A10 NIBAN1 IRF9 CALCRL PLPP1 ELN ACAT2 C11orf91 AFAP1L1 ALPK2 NCAM1 FKBP1B NUAK2 SPATA31G1 DCLK1 SERPING1 DMPK CCNA2 IQGAP3 ZEB1 APOL2 PRAG1 CERS6 PLAC9 RGS2 CSF1 MAPRE2 MINAR1 RPS16 CAPG CX3CL1 IL17D NHERF1 RELB EFS PRCD PLAT OSTN FHL2 ARMC12 KNL1 ALPL CDCA3 DNASE1L1 C5AR1 LMNB1 GBP1 HAPLN3 CACNA1H NEK2 DUSP1 CXCL8 PPARGC1A LUM B2M PCDH1 COL4A2 VDR SYN2 STARD4 PDE1C KSR1 PIEZO2 CYB561 FBLN2 PCOLCE2 COBLL1 ABHD4 HES2 RNF128 TIGD2 RASSF7 TRIM14 PSRC1 ENDOD1 UGT8 SESN2 NPAS2 COL5A1 PCSK9 GCNT4 ARHGAP10 MZT1 C1QTNF1 MGP CXCL2 CENPA COLEC12 KIF2C ADAMTS9 CTHRC1 CHN2 DIO2 LPL FBXO32 LDB3 SLC26A6 EID3 ENPP2 SLC44A1 PRKAB2 COL1A1 MAOA PLCL1 DEPDC1 CLIC6 TINAGL1 SERPINE2 PKLR DTYMK LOXL3 DDIT4 ARHGAP11A CXCL12 TMPO GPR156 SLMAP IRF6 POPDC3 MEST SPC25 PEAR1 DAB2 BOLA2B NMT2 MID2 IRF7 SCD B3GNT5 CD9 CYTIP PTK2 PTN ADAMTS7 LIFR HPSE TOX2 XK TRIM47 ZNF395 CAMK1D SNCAIP GRIN2A HJURP LIN7A AGTR1 IL11 C11orf87 CHST2 ITGAV PXYLP1 SAPCD2 CDKN3 GABRA4 PANK1 ANKRD35 LAYN RND3 CCN5 OPN3 HSPB8 MRAP2 ANGPTL6 TAGLN CD82 BHLHE41 TUBB3 KIF4A SMN1 TGFBI HLA-F ATG16L2 COL1A2 KCNB1 PPP1R14C TBXAS1 PHGDH NRCAM MCTP2 IFIT3 SMURF2 PLXND1 GINS2 SLC46A3 EIF3F PRSS35 MT1X CSRNP3 SYNM PTPDC1 FRZB DNAJA4 GABRE TNFRSF21 SPATA31F1 YPEL2 PRKCH PCK2 COL5A2 CDHR4 STON1-GTF2A1L PKP4 SLC16A8 HMGCS1 CLMP H4C4 ALDH1A3 WDFY3 PTGER3 SLC7A14 ANGPTL8 RASSF2 ACAN MYH3 GPR63 RGMB SPTBN5 P2RY2 HEY1 GALM USP18 SPC24 TAP1 IFITM2 LONRF1 SMIM43 GPR17 PTGIR FHL1 TBX15 CEMIP IL12RB2 SPARC ITGA7 ANKFN1 FLNB PLXDC1 RNF213 NFKB2 ANO4 TRPV2 STK38L FHL5 CDC50B EIF4EBP1 SELENOW CADM1 RCAN2 DEUP1 INSIG1 SYNDIG1 STAT2 FGF2 SLC17A9 LGALS9 BCAM SLC41A2 ASPN TROAP DOK6 GRHL1 DHCR7 FCRLA DCHS2 ZFP36 MME DMD CYP19A1 SEL1L3 FCRLB NRK RAB39B GPLD1 LYVE1 RSPO1 H4C1 SLC7A11 HMGA1 VLDLR SEMA4A TXNRD1 TEDC1 UGCG LRP2BP C3 KLHL38 INPP4B NFATC2 ANGPTL4 ANKRD33B BDKRB2 LANCL3 VEGFA RIGI PPARG ABCA3 MTHFD1L ACOT12 TRMT9B ADD3 THEMIS2 PAQR5 SPTB TCF4 ZNF521 RHOU SEMA3E CRISPLD2 SLC51B UBE2C CST1 EXT1 ASPM ANO1 MUC1 GFRA1 STAB2 CASZ1 SNAP91 FOXM1 FGD5 LEPR LOC728392 TNS1 DAB2IP PAMR1 REC8 ENC1 KLHL3 TP53INP2 TFPI2 CDH6 APOB PLA2R1 PIP NCR3LG1 RSAD2 GOLGA8N EPGN ABHD12B ZFP92 AHRR USP53 PKDCC MAP2 TRIM7 LEFTY2 MYH11 FGD4 LYPD1 MMP19 EXOSC8 GJB3 TMOD1 ADAM29 CXCL1 EYA4 DUSP26 C3orf52 CLEC3B FDPS PIMREG STAT4 FOXS1 KRT7 CHRNA1 GSN OSBPL5 ZNF799 CORO2B LUZP2 FILIP1 NHSL2 SLC7A2 LINGO1 BMP1 LRRC15 NOD2 IRAK3 PLXNB1 STYK1 COL14A1 GEM ZCCHC2 MTMR11 LOC102724428 PLEKHG3 ADM2 RANBP3L MARCKS CIMAP1B IRAK2 IKZF2 STK32B SPRY2 ZNF704 DHRS3 SLX4IP ZC3H12A AGT GPC4 DHRS7B LRP1B BDNF SPAG5 TSPAN15 NRG1 IL26 BDKRB1 MYO1D CRIP2 GDF5 HUNK IFIT1 SHFL PRRG4 SEL1L2 RSPH3 TRPM3 ESM1 PLXDC2 CARD6 SLFN13 FST PLEKHH2 C3orf70 TNFSF10 ITGA9 IFITM1 IL12A TOP2A C1QTNF2 SBSN FMO2 SEPTIN5 SEC14L2 SH3RF2 COL3A1 LGALS3BP ARSB BFSP1 NFATC1 SYBU MT2A MX1 PAFAH1B3 TMEM215 PCLAF TTC39A ICAM1 PHEX NPY2R IRX3 GK FRMD4B GRIA1 CORIN TET1 TMEM71 TNFSF9 ADGRF5 SAMHD1 EPS8L2 AVPI1 KCND3 F2RL2 GARIN6 BHLHE40 TMOD2 SAMD12 TMEM150C H2AC14 FAM43A KRTAP1-5 MYOM3 EXOSC6 KIF11 RGL1 DDR1 PRDM6 PFKFB4 OSR1 CCDC107 EVA1A LIMS2 PDGFRL CXCL3 ISLR HOPX GMIP ZFP36L1 FNBP1L MLLT11 SPOCK1 ADH1B NREP ITPRIP NDRG1 ABCA13 PDLIM3 CDC20 STMN1 MSMO1 EPSTI1 PTGS2 FGF5 DYNC1I1 COL11A1 FURIN SYT16 CCDC85B INAFM1 PLK1 RHOD THSD7B SLC35F1 RNASE4 MCTP1 DDX60L PARPBP SPARCL1 ADAMTSL4 CD160 TCIM MYOM1 SYT11 LMCD1 GUCY2C SHISAL2B KCNK6 SLC2A12 AFAP1 ECM2 OTULINL PRELP RGS20 BUB1 GBP3 ADRB2 CSMD2 GABRR2 CACNB1 NRXN3 PLSCR1 ITPRID1 C8orf34 MARCHF2 C5AR2 SOCS3 OASL NFKBIA RNF144B LYPD3 CLDN11 GRAMD2B SUSD2 RAB6B KCNJ2 APLP1 TSLP MGAM KCNH1 ATL1 SGK1 PARP9 KRT14 FRMD5 SCN5A LIF POGLUT2 QPRT HTR1F TSEN15 OAS2 RTP4 COLGALT2 BST2 CHPF FRY ARHGAP35 PLA2G4C PRKAA2 ARRDC2 PDE8B H2BC13 PRC1 PTK2B CFH KLF17 BUB1B CHST6 CFAP44 ENPEP SLC9C1 DLGAP5 TSPAN8 LXN DDX60 P2RY6 NTM MCAM NHLRC3 FKBP5 IFI44L OLFML2A AMELX SESN3 HSPB6 SCN8A FNDC1 PLCB4 C1QTNF5 NEK10 ANKH TRIM21 PDGFD MMP2 NUDT10 DSP GP1BB PDE10A SLIT3 ZBTB16 SPRY1 PARM1 CNTN3 C5orf46 BCL6 KIF14 TRIM22 PLEKHG5 LRRC32 UPK1B MMP1 SLC7A1 ZNF474 BICD1 LMNTD2 RFTN2 SMOC1 CNNM2 ABL1 SV2A CSTA GDNF DIAPH2 NCAPD2 SCG2 NEFM PHKA1 BIRC3 NPTX1 GPX7 STAT5A TNFRSF10A PDE7B H4C2 ST3GAL5 CACNA1B GMPR CFAP69 MYLK CCL5 TMTC1 PDK3 RHD ARHGAP6 EBF2 PLXNC1 ANKRD1 IL32 HHIPL1 CAPN9 GIPR CDK1 SHC4 RNF115 OPHN1 MVK IQSEC1 KCNG1 MITF EPHA5 FBXL22 TC2N TES IFIT2 ARL4C GCSAM S100A4 MYORG CSRP2 SYT7 SLC22A13 ADIRF CXCL6 LAMA5 ADAMTS4 ATP2A3 KCNMB1 BTG2 HGF MYO7B LAMA3 ROR1 PAX9 COL12A1 PCDH7 SCD5 SAMD9L NPAS1 KCNS3 MYC NUP210 ANKEF1 ST6GAL2 NR1D2 SCML1 NXPH3 IFI30 RASD1 HERC6 APOD AK4 MYOZ2 P3H4 CDH15 ANKS1B PTTG2 SEMA6D CDCA2 HSPB7 DKK3 CBLB CKS1B BCAT1 TUBE1 MID1 DLC1 MUC5AC JAM2 HIP1 ACTG2 NKAIN2 SUSD5 EBF3 ADAP1 INKA2 TMEM200A FOXD1 UNC5B CASP12 IFI27 PLXNA2 ERMN SKA3 FOS CRACDL LYPD6 C1QTNF8 ALDH1B1 CPPED1 TCN2 ITM2B HDIP1 RIMS1 CRLF1 DENND2C SLC1A1 CFD TM4SF1 SLC13A3 RHBDL2 UNC5D UBE2S DPY19L2 PTTG1 CD93 ADA SOCS2 CRIP1 WARS1 BIRC5 ARHGEF25 MFGE8 CHAC1 DTNA CXCL5 SLC16A12 H2AC21 KLHL30 SERPINB2 OVCH1 TYMS BMP4 RAB11FIP1 NTRK2 DYNC2H1 VAMP7 MKI67 TM4SF20 AOC3 COLQ AQP1 SLC25A6 CNTN4 ARHGEF2 SCN9A OR51E1 HSD17B7 KCNJ15 PDIA5 SULF1 IFIT5 AJUBA AMOT EPHB1 LEP LSM11 GRPR AURKA HLA-B ABCC9 NLRP10 TSC22D3 TSPAN2 NQO1 HAS3 PTGES PDCD1LG2 TFPI RASGRP2 ABCA8 SLC25A23 SLC20A2 ZNF385A TRIB3 LURAP1L DHX58 MEF2C DYSF PSD4 FBXO43 CHN1 EPHA4 JAM3 H2BC18 TSPAN9 KIF20A ADARB1 ADAMTS10 RASL12 GTF2A1L CACNA2D3 ITGA3 AOX1 LGR4 MERTK EIF2AK2 CCDC3 ADM GALNT18 TLL1 COL8A1 CDKN2B TRIM16 PDE6D COL4A5 SACK1D CDKN2C CLSTN2 CCND3 CDHR1 EEPD1 PPP1R12B CXCL10 FMO5 ADAMTSL1 U2AF1 LIPH SLC6A9 MLKL PLCD1 OR51E2 SLC1A5 SULT1B1 PITPNC1 LYNX1 CRYAB MATCAP2 XAF1 IFI6 CCNB2 SMAD3 MYOZ1 MFAP4 RAVER2 SH3BGRL2 GSTT2 RIMS3 CPM DPF3 ZDHHC14 KIAA1671 SORT1 GCLM TNFSF15 LRRN4CL DBNDD2 TPCN1 OCIAD2 RAPGEF5 RASA4 PNMA8A PTPN3 IFI35 DMKN ISYNA1 EDN1 COL4A1 GDF6 MYBPHL CNN1 SOD2 CST3 C1S C1QTNF9B GYG2 SLC5A3 RASSF4 TEF TNIP3 CYGB TCEAL4 P2RX5 GRB14 CMPK2 TRNP1 CPA4 ACE PELI1 L3MBTL4 AKAP5 HCN3 ART3 TLR4 CYB5R3 MEGF6 HLA-C RUBCNL LY6K G0S2 NEFL PPIC TYMP CTDSPL GPX3 TPM2 CLMN PGP CEP55 ZNF503 HEY2 KIF18A FGF10 B3GALT4 TMT1A PLCE1 SH2D4A BMP2 P4HA3 PMEPA1 ABRA CHRM2 NGF SLC38A11 ITGA10 ADAMTS15 RAB15 LGMN UBL4B C11orf96 GAS1 GGT5 AKAP6 CERCAM STON1 SNTG2 DGKB SLITRK4 PKD1L1 BMP6 DIO3 SAMD9 AACS CDC42EP2 NR4A3 PLK2 ABI3BP NCALD PHLDA1 KLF8 TCEA1 PDGFC SHMT2 PCSK7 DTX3L PRXL2A TIAM1 HCK TGFB3 COL9A2 TP53I11 MATN3 WFDC1 DIXDC1 ANKRD55 TPPP3 SLC24A3 CDCA7 PCGF5 SH2B3 SEMA3D OCA2 AFF3 TNFAIP2 SEC16B H2AZ1 PER1 PTGR1 OAS1 TNFRSF19 OSBPL10 PSPH CFHR5 FSTL3 LYPD6B SALL2 COL10A1 IFIH1 RASGEF1B KIF23 TSPAN13 ARHGAP28 IRAG1 LPIN3 KCTD12 MOB3B LAMA2 CENPE KCNK2 IGSF3 ANKDD1B MOCOS LTBP1 ST7 ADGRG1 FAM107A BOLL CYP4X1 SPON2 TIMP4 RSL24D1 SLC15A3 TMEM100 GPT2 PPP1R14A SLC29A2 CHSY3 CDC25C TPRG1 KLF5 KCNJ6 WNT5A TRPC4 TLE2 KANK1 ID3 CNR1 IL7R RFX8 TNFAIP3 HTR1B LPAR2 PPM1L PRR5L NUDT11 PRICKLE1 CXCL11 CGREF1 AASS CLDN1 HMGN2 GPRC5A LRRN3 HELZ2 KCNK1 NT5DC3 TENM4 CCDC68 CCDC141 SHROOM3 HMMR DPYSL3 JAKMIP2 NUSAP1 GUCY1A1 HMOX1 PLEKHA5 GPM6B STXBP6 CORO6 CSPG4 NDC80 VAV3 SORBS1 COX7A1 SLC25A21 SFRP4 IGF2BP1 HSD17B6 NEBL SSBP2 OXTR SERPINI1 TMEM54 IDI1 COMP CDCA8 SLC44A2 SLCO3A1 PICALM C1R BACE2 JPH2 ITGB8 SEPTIN6 SOX13 SCARF2 ASB2 NFIA TNFRSF10D PSAT1 HMCN1 CITED2 H2AJ PDE4D UNC13A RGS7BP LONP1 SLC39A13 NCKAP5 MYO15A STARD8 AXIN2 NR4A1 SH3BP1 FANCD2 FMO3 NPTXR GALNT15 RGL3 CLIC3 CYP7B1 RALGPS2 GYPC DYNLT4 MICAL2 TRIM69 NOP53 NR4A2 ARHGEF37 ADAMTS6 LGI4 BACH2 NHERF2 OAS3 FBLN5 ETV1 ALS2CL
